Paper: PMC9618568 (part 20 of 47)
Source: Rummagene, which extracts columns of genes from supplementary tables. Genes are given as human symbols even where the study used another organism, and not in the table's order.

Column: 41467_2022_34255_MOESM7_ESM.xlsx-ENDO-gene
Caption: based on unsupervised clustering and gene activities of lineage markers (Fig. 2b–d, Supplementary Data **4**)  Supplementary Data 4
Genes (2130): RORC, ARRDC2, LMNB1, STAT3, LPIN3, DGKZ, ZNF366, AURKAIP1, VPS35L, HCFC1, TBC1D10B, CHMP7, AFF1, ATP2B1, METTL1, RAD17, FGFR4, ANAPC16, EPHA4, TRIM41, HPN, ELF3, EPHX1, PEAK1, BAG1, SPHK2, VAMP5, BTG1, GAL3ST1, HOOK2, DNAJB1, AP4B1, CCDC59, CKB, PEF1, MAP3K14, DEPTOR, DERL2, MT2A, CYREN, NCOA7, SH2B3, EPS8L2, TLCD1, PPARGC1B, LIMK2, SLC9A5, MAX, BCL2L1, PMP22, BCAR3, CD46, ACSS1, CEP120, AFF4, DAPK3, ITPR1, CTSB, DNAAF5, KLHL32, JADE1, TPCN1, INTS9, SCAF8, ASMTL, ACIN1, GATA2, SESN3, KDM3A, RUNDC3B, STK40, PNKD, CACNA1H, LDLRAD4, PAPLN, SMARCD3, CDK17, TFB2M, RPS19, SLC9A3, FUT6, PPP6R1, LGR4, PMS1, ZGRF1, SPATA24, C1orf167, CHSY1, PGPEP1, LARGE1, RAP2A, RGS14, TNS1, EXTL3, TRAF3IP2, HOXD3, CD248, TRHDE, ZMIZ1, NADK2, PIEZO1, GYPC, CSRNP1, TBX3, SP2, CDK2AP1, AP1M1, STAT5A, SH2D6, PRMT5, RUFY3, DNAJC21, PDGFA, PRDM10, C4orf51, TEPSIN, PLCD1, DOP1B, ANPEP, TAOK2, ARL2BP, IRS1, RIC1, ZDHHC5, GPX4, EPAS1, CLEC16A, A4GALT, ZBED3, STK3, STK10, SUV39H2, WARS1, AASS, ACSL3, ZBTB16, TMEM9, IRX3, TMT1A, LAD1, MCFD2, F2RL3, COX19, RIN2, CDYL, PDLIM2, PRRT2, SIAH1, SLC45A3, NR1D1, DDX42, SUSD6, RAB3IP, CASP9, CYFIP2, PRKAB2, ITPRIP, FAH, SIPA1L3, ATN1, DNAI4, PROM2, SLC25A28, TSEN54, KLHDC7A, ATF3, CYS1, ZBTB35, TMPRSS2, RXRA, CSE1L, UTRN, ZNF862, CTDSP1, FBXO31, B3GALNT2, AGAP1, ASAP2, GLDC, PCSK5, COPS4, NFKBIB, UBE2Q1, NQO2, MKRN1, ZFPM1, CASP8AP2, TEX35, SIM1, THAP7, DRAP1, KHNYN, LIMCH1, VAV2, C11orf65, NMT2, NAALADL2, FUBP1, EPOR, APTX, H4C16, PLEKHA3, EIF2AK3, RBM15, CCDC9, SNTA1, RTEL1, CD74, PPP1CA, MYL11, DYNLT1, BRD3OS, ADAP1, RBM6, PTPRM, MICAL3, CTBP2, AGFG2, JADE2, SMIM14, TRIM29, CROCC, NASP, PPL, CTIF, YPEL1, PSMD3, SLC67A1, ZNF277, LCN12, SPAG4, SLC22A5, PSMA6, APLF, FAAP20, ALDH1L1, DUSP10, KANSL2, BORCS8-MEF2B, MAFK, AP3M2, POLG, TMBIM6, ETS2, OTUD6B, TVP23A, SMIM1, SELENOK, SP1, RUSC2, FGD2, PDK2, NUDT4, SOCS2, SEMA4A, ATG2A, PRDX2, THY1, CORO7-PAM16, PGAP2, CEP350, BCAT2, ACVR1B, NUTF2, RPL18A, CREM, HOMER1, LGALSL, IER5, GADD45G, FAM151B, MAP3K6, TRMT1L, BCL6B, SLC4A4, SKI, WWC1, EPB41L5, PPP1R12C, ERGIC1, HOXA7, SP3, RFX2, RHOBTB3, SPNS3, CDH2, WBP2, CORO1C, NDEL1, SOX13, LIFR, CYP8B1, GDF15, ZNF521, TTC7B, FOXP2, TSPAN14, ATP6V0D1, FBXO5, STARD3NL, KLF3, NHLRC4, DFFB, SMIM2, ARAP3, PAQR7, ERCC6L2, ALPL, RASL11A, CREBRF, HMGCS1, RRAGD, DCAF1, PDLIM7, QKI, ELOC, COQ10B, ETV5, TEC, PPP1R3D, ESYT1, ARTN, C2CD4D, SLC25A42, NFE2L2, ITGB6, ANKRD50, KCNJ3, SH2D3A, SELENBP1, PRMT1, BCL9, ANKZF1, CDK10, RPS6KA5, RBM47, PSMB9, EVA1A, TNFRSF1A, ETS1, TSEN34, KAT6B, METRNL, LAP3, EGLN2, POP5, SLC25A30, DPP9, LRCH1, ZNF33B, NPAT, ZMYM5, SYNCRIP, PLLP, LOXL2, SFR1, CYRIB, PPOX, ASS1, TYW3, RDH10, NCBP1, PPARA, KSR1, ZNF736, TSPAN9, AKIRIN2, FBXL12, CCNL2, MCL1, PFKFB4, IQGAP2, CDH16, PLEKHG3, DMTF1, DDR1, U2AF1L4, RERE, IDI1, G0S2, SAMD5, MAP1A, P2RY6, SEMA6A, USP43, SERTAD3, CLDND1, FBXO15, AK4, S100A16, ATP11A, INSR, LMNA, SNX5, HIBCH, FOXP4, XIRP1, RAPGEF3, RASSF10, SORBS1, H2AZ2, MAPK1IP1L, IL4R, VPS18, POU2AF3, LENG8, SPIN1, FADS2, IFT27, TREX1, LDHB, TARS1, CAPNS1, TMEM213, ZNF77, BAMBI, TYK2, LZTS2, PBX1, TP53I3, SRSF3, UPP1, SNRPA, PRR15L, DEFB1, AP2A2, MTUS1, FGFR1OP2, KLF11, CCDC61, PHF12, CDC42EP2, RHOB, ARID4A, ACTN4, PLXNB2, PARN, LAMB1, DUSP7, CRIP2, MIOX, EMX1, KANK1, AP5B1, PIK3R1, SNX29, COBLL1, CTCF, GANC, CNGA4, DUSP22, MIB1, FGF9, ERCC4, PTPN1, NAA40, TXN2, TMEM204, BMPR2, STAT6, ARNT2, PPARGC1A, MAFF, SETD5, BNIP3L, CYLD, PPP1R11, LCOR, CAVIN2, SLC16A13, TOP1, KHSRP, AGBL4, CRTC1, PRPF4, SNX10, SPMIP6, ELF2, FER, SLC19A1, SLC35A4, RIPOR3, NR3C1, TAGLN2, CDC42EP1, HERPUD1, TINAGL1, ARIH1, PER1, FARP1, METTL15, FKBP5, SLC7A8, ST6GAL1, PER3, OSBPL11, ZSCAN32, MYO5B, ATP2B4, CEBPB, CCDC85C, NR2C2, HNRNPA1, TMEM41A, MORC3, RETREG3, HSP90AA1, SDC2, PRDM16, GRK5, TPR, EFNA5, OGDH, TACC2, IRF1, TUBA1B, TNNI1, CEP131, ZNF7, THRA, HS1BP3, CD59, PITPNC1, MRPS27, CCDC186, ZNF787, KDM4A, PLEKHA5, SOD1, NR2F1, ADSS2, PPP1R13B, GSTO2, MEF2A, VGLL4, BMP4, DLC1, TRPM3, TM2D2, SULT1C2, MTCL1, MINDY2, UBA7, PCBP3, STX3, TM4SF1, CD24, FAT1, DCTN4, WASHC4, EGFL7, SLC2A11, NFKB2, PIM1, HSPA12A, WDR5B, NRARP, AGPAT2, GNAQ, SZRD1, ILF2, ALCAM, EVI5L, GPR137, SLC3A1, RNF38, FBXO11, CASZ1, TNFAIP8, NAT9, ECT2, GRINA, MXD4, TRA2B, DOCK9, PIK3C2A, RAB4B, DNAI1, KDSR, ZNF446, GATA6, FUS, ENTPD2, DOCK1, CISH, CCDC183, TBX2, PXDC1, B4GALT1, PPP1R18, GLUL, WNK1, CLUH, KIAA1614, METTL9, BAHCC1, BNIP2, ZNRF3, PTGES2, GTPBP2, IMPA2, FAM76A, INPP5K, HIVEP1, ENC1, MRPS23, FAM161A, FOXK1, USP1, KMT5C, SSBP2, MKLN1, YARS1, PBX3, COL14A1, RUBCN, SLC12A9, ARHGAP5, BCL3, BAG6, AP4M1, RAD23B, SLC46A3, ANP32E, SLC25A19, SPX, HSPB7, WDTC1, GSE1, SAR1A, FXYD6-FXYD2, C1orf159, YY1, RAB32, DACT3, NAXD, AK3, RSRC2, ERF, CTNNBIP1, LRRC8D, ENY2, ZBTB20, DRC8, PLCG1, CHKB, ANO10, TSSC4, NAMPT, TP53BP2, IL6R, SEMA6C, P4HB, AMDHD2, TCTA, RMDN2, HDAC7, CTSD, CNN3, HOXC10, STAG1, INAFM1, SGK2, NOL4L, TSC2, DGAT1, RARA, JAG1, REEP3, MACO1, CD63, ANKRD16, STYX, BCAM, NBN, JUND, MAN2A1, PANK4, PRKCD, TSC22D3, NEMP1, WHRN, P3H2, PWWP2B, HYCC1, GPRIN2, VLDLR, MSANTD4, HYAL3, ABCB8, ID4, ETF1, PRSS8, OS9, FGFR2, BCR, RBMS2, KAT7, CUTA, KCTD9, MATN1, SETX, HSCB, STK11, ZNF558, TLNRD1, EIF5A, DUS3L, TP53RK, CDS2, LIN54, TRABD2B, IP6K1, SPTSSA, UCHL5, GRB7, USP36, ACSL1, SESN1, RBBP4, VMP1, CBX7, SLC25A23, PCDH1, ELOVL7, EHBP1, PRKCSH, LDHD, SETD9, PGAP6, GORASP2, LSR, TUFT1, SPTBN1, IFFO2, ZNF438, ZNF688, FAM222A, DNM2, RAB11FIP4, NFYC, ALDH4A1, FLT1, HES7, SLFN5, TARBP2, EEF1A1, EZR, SMTNL2, HEBP1, LRRFIP1, MYORG, OXSR1, MAP7, SLC45A4, FIBP, DNAJC22, SET, PRXL2B, COL4A3, SEL1L, SMIM13, SYDE2, RREB1, IFIT3, TPRG1, PCK2, ANKRD18A, ENSA, C2CD3, ZHX1-C8orf76, ENG, SCNN1A, UBE2D3, BRPF1, MORF4L1, SLC2A13, AKAP8L, ULK3, GLYATL1, LRRK2, PLA2G12A, TJP2, DLG1, PEX16, MXD1, SPCS3, KIF12, NDUFA11, ANKMY1, LHX1, CDKN2D, NR4A2, NR4A1, ABHD11, SLC25A37, SLC3A2, OSBPL6, UBA5, PLEKHM2, TFRC, P3H4, SDC4, MTSS2, SMIM24, AMN1, GGT1, KRT8, SEMA4C, HIPK3, RASIP1, KCTD1, TBCD, DDX50, PER2, SLC8B1, PHLPP1, THRAP3, AKTIP, NFKBIZ, ANKRD2, ZNF473, UNC5CL, SREBF1, LCA5, KL, CSRP2, CMIP, LLGL2, S1PR1, DPYSL2, CREB1, RIC8A, PJA2, ARHGEF12, GLRX5, ZBTB21, EIF3J, EHD4, SLIT2, SCTR, SLC39A4, SPATA13, COX7A2L, ME2, H3-3A, MCRIP2, MNMIP1, PTER, BAIAP3, TPGS1, MYO19, TLE2, SSC4D, THBD, THBS1, PELO, TMSB10, BBC3, TMCO4, DNAJB12, ADGRA3, MIDEAS, CDCA4, SOCS3, SHANK2, SLC20A2, CHD2, CDHR2, DHX38, INAVA, LPIN2, CANX, MYBL1, BORA, PTGR1, ATF1, RALGDS, FHIP1A, IL17RD, ARHGAP4, FUZ, SACM1L, ETFDH, RND3, CEP43, ABLIM1, TSPAN17, FGFR3, UPP2, RBPMS, SON, AQP3, MTMR12, DKKL1, IZUMO4, ZSWIM4, ESRRG, RSF1, ZBTB11, AHNAK, RPS6KA1, ATP6V1F, RAPGEF6, MARCKS, SSX2IP, IRX5, H2BC5, HNRNPA3, MAPK10, LRP2, FOXN3, DOLPP1, ERAP1, VEZT, ADGRL2, CDS1, URGCP-MRPS24, EPM2AIP1, TBC1D4, AP1G1, PA2G4, PECAM1, ARHGEF28, PAIP2B, VWA1, MORF4L2, ADAMTS9, SLC47A1, TRIQK, CSTF1, RIPK4, SHC1, FAM20C, POLR1A, SRRM3, HEXIM2, TSC22D1, CERS2, PPFIBP2, ZSCAN2, SOX9, JUP, MAPK7, FCHO2, KRAS, IHH, CD81, FOXC1, NFIB, GNAI2, CCDC107, WWOX, FMNL3, MRGBP, NAA35, RAP1GAP, ADAMTS10, PPP2R5C, PICALM, RAB11FIP1, KDM4B, STT3A, BCL2, HGD, ERCC1, GSN, BTBD19, RAB5A, PTPN12, FBXL22, PDE2A, GM2A, RALBP1, CAMTA1, WHR1, SH3GLB2, PSMB3, RAB3A, SAXO4, KIF1B, SSBP4, ADISSP, SDR39U1, MAP4, NT5DC3, TBL2, TGFA, DPH3, ZFYVE16, TMEM192, SUSD3, FHOD3, PDK4, ERLN, WDR91, RD3, RTN4, ZNF75D, KHDC4, GATAD2A, ARID1B, SDC1, ATG10, CMBL, APLP2, HLF, INPP5A, RAB8A, PPTC7, SNX24, PDE10A, KANK3, YWHAQ, FOXO3, TOMM40, SLC5A10, DIP2A, CDK9, TAMALIN, EML6, BCL10, CD9, RNF10, LONRF1, ZFYVE21, DIAPH1, IQSEC3, EVA1C, NEO1, FAM107A, UVRAG, RBM39, PARP2, TEAD1, DUSP16, PDGFC, ADAM10, IP6K3, UTP3, CYP46A1, KCNK17, MCM3, GPR39, ZNF687, TEF, TCF7L1, PGCKA1, SDF2L1, WDR74, VCPIP1, EFR3B, PHLDB1, TET3, CDK18, ESRP1, STX10, JAK1, PCNT, NR4A3, PABPN1, IL17RB, PRR14, COQ8A, FNBP4, PDXK, COL18A1, NFKBIA, DCUN1D2, SERPINH1, AK2, VPS26A, BOK, HSPA13, YIF1A, FABP3, CRYL1, KCNJ1, FGGY, MYO1F, BAZ1B, CSDC2, KLF16, FOSL2, CIC, NCOR2, NEURL1B, FRAS1, TCEA3, POLR2A, PAQR5, PTPRF, HIP1, FXR2, ELL, CTSL, ZNF574, SLC2A9, AIG1, GBF1, PTGER3, INTS4, MEA1, WDR18, DENND3, GRAMD2A, EFNB1, ABCC6, DDB1, RALGPS2, UNK, PCNX4, UBE2S, GPT, UBXN4, MACIR, DHX37, SIVA1, NAB1, STN1, NCK1, SLC6A12, RBP5, ACAA2, RSU1, PPM1B, F11R, OVOL1, PDE5A, BICC1, DCAF15, PCBP2, ARHGEF10, TNFAIP2, SDCCAG8, SGMS2, HNRNPA2B1, IQUB, KIFC1, DVL1, HIVEP3, ITGB8, RALB, KCNJ16, INSIG1, HNRNPU, PIH1D1, ZNF384, RNF7, SEMA5A, ADAM17, TGFBR3, MPHOSPH9, THRB, C1QTNF6, ECE1, RAB11A, TOM1, AMBP, CCNYL1, TFCP2L1, PTPN18, MED13L, KIFC3, OTUD5, DUSP5, ARHGEF17, NUMB, ZC3H3, CFL1, PKHD1, CPNE8, SUGT1, ADAMTS1, TRIB2, LMTK3, GSAP, FLYWCH2, PLEC, RPS6KA2, MFSD12, ERRFI1, GPRC5C, DLL4, KIF21A, EFHD1, PTBP1, PHF20, DOT1L, ARHGAP12, FOXA3, RAB20, TNS3, TMEM37, SECISBP2, HNRNPA0, FAM53B, HIF1A, HNF1B, FGD4, SPAAR, APOE, ETNK2, NAA60, NPR1, ACTR1B, NUCLEOLIN, MROH1, PFN2, ANKRD13B, SSR3, BCAP31, ZNF10, PDE9A, PDCL3, EFNB2, JOSD2, RNF138, MAFB, PRKCZ, TBCB, MT1G, PLEKHG6, GNA12, ZFAND5, PHF19, ATP6V1D, PDZRN3, NT5C3A, FIS1, C1orf210, ANKRD46, SPRYD3, EPHA2, ANKRD33B, PLK3, CHD6, ATOX1, ACOT11, VEGFA, TMED7, RGS12, DHRS3, TTBK2, PHF1, B3GNT2, TMEM143, EPC1, ACP1, SMARCA5, CES2, UBFD1, DMGDH, ABCA1, ATP5MC1, KREMEN1, SPRED1, TTC21B, TRIM27, KAZN, FES, PDZD7, TTBK1, CDKN1A, PPM1F, GPCPD1, DNPEP, TMEM259, CDKN1B, CPEB3, PPP3R1, ZNF423, DZIP1L, PLEKHA6, TMEM94, ADAMTS15, GALNT14, PGM1, EBAG9, SIPA1L2, BAIAP2, MDC1, XPOT, SLC66A3, CHD1, SETBP1, KCTD2, ACTR1A, FBXW7, VPS52, FGFR1, SGPL1, CTTN, BBIP1, ZFP36L1, POLR2L, MTARC2, SPIDR, NR2F2, ZNF511-PRAP1, AKAP13, ACOX2, FREM2, SGK1, RFX3, HMGB1, SH3RF1, GOLGA5, SLC44A3, MAML3, GRK6, GRK4, ZYX, LRBA, MFHAS1, CCSER1, CEP68, PPM1K, BMPR1A, ELOVL6, AXIN1, ERN1, FMO3, TACC1, NLK, MAPKAPK2, SAP30, PANK2, TBC1D10A, DUSP8, TENT4A, ULK4, MCF2L, PIGV, PAFAH2, PTPN3, ABTB3, BRF1, STK25, ALDH3B1, KDM2A, AP5S1, CLCNKB, PITPNM1, QRICH1, EEF2KMT, SRRM1, CNOT8, SERPINB8, NPR3, ARHGAP24, RAB11FIP5, SMC4, PPM1D, PSD4, HSD17B12, SPTAN1, ARHGAP26, FAM110C, SRSF5, GUCD1, CDC42BPB, PRR15, APEH, TSKU, NFIC, TP53I13, BICD2, NBEAL1, SLC22A11, REL, PDIA4, MOB3B, SEC14L1, OSTF1, PWWP2A, ABCA4, FIZ1, NUBP1, FMNL2, TPCN2, MFSD11, ABCA5, SLC34A1, MANF, PPP2R5E, EEPD1, UQCRQ, ARSD, MORN1, SAMD4B, CDKL1, CPLX1, SLC11A2, FAHD1, ZNF140, COBL, FBXO46, LMCD1, TEX13C, CLIC4, LRP10, NXNL2, MAP3K9, PLAUR, H2AC6, SEMA3B, EMSY, RGS3, LRRC32, SLC16A5, CCNT2, DCAF13, GATAD2B, HSPA9, LMX1B, FGR, ATF6B, PLEKHO2, RARG, EIF4G2, KLHL26, CHPT1, TJP1, SMPDL3A, ARRDC4, DCAF7, EMP3, TIMP3, HGSNAT, IGFBP4, MEIS2, CCDC18, SLC39A14, ZNF143, SPINT1, MYL12A, KCTD7, NECTIN2, GOLGA2, ZC3H6, RASSF7, TRIM69, PHC2, DAXX, BICDL1, SUN2, MMP24, RBFOX2, ATOSB, MBP, MRTFA, KLHL5, HSPA1A, SOX12, DESI2, TRIM45, MET, ESAM, STRN, AHCY, VPS26C, SRSF4, PTPA, EIF1, C10orf143, NPTN, CHD3, KCNK5, ZNF189, WDFY2, PFKP, ATP1B3, PC, BSG, RBM48, PRKAB1, MARK3, DDX59, ATP5F1B, PKM, FRAT2, MYNN, CYP20A1, GNAS, NUP93, PRRG4, OGDHL, WAPL, MTIF3, SLC16A9, RTKN, TMCC2, FAM50B, LONP1, KIAA1217, HMGN3, CRAMP1, MARK4, SMCHD1, EIF6, RABL6, RSPH1, BIN1, TNFRSF21, PRKACA, DNMBP, SCLY, PATZ1, RNLS, HSPE1-MOB4, NR1D2, SCO2, PCLO, RALY, ING1, SIN3A, GRAMD4, NDRG1, MISP3, ARL3, PDZK1IP1, PEG10, TDRKH, FBXO24, ST3GAL4, RCL1, PFKFB2, PARD6B, PALM3, LRRC75B, HOXD8, TCF25, FOXO6, B2M, HNRNPK, MIGA2, USP2, XXYLT1, GPD1, EXOC3L1, DSP, NEDD9, GRPEL1, PTPRJ, CELSR1, ZNF337, MYT1L, RUSF1, SF1, HNRNPL, HNRNPLL, EIF4G1, PPP1R15A, PCBD1, DLGAP4, JUN, TRAPPC3, SLC16A12, SLC43A2, MRPL51, GTF2IRD1, RSPH3, HIP1R, ATF4, ERBB3, NFATC1, AGPAT3, SMIM7, IDH2, SEC16A, ATP13A1, ITGB5, ACAP2, PAK1, MICALL2, PLK2, TNS2, COL4A2, AQP11, PTPRG, GADD45A, SSH1, ACSF2, YWHAG, USP22, APP, GLIS1, PALS1, CPAMD8, BCL7A, ATPAF2, TPT1, KDM6B, DDX5, SH2D3C, NARF, PPP1R12A, VDR, TMEM80, TMEM51, DDAH1, FCHSD2, ADRA1B, PCK1, FOXJ2, RSAD1, MLXIP, DDX49, ARHGEF11, KIAA1671, CASKIN2, PTBP3, KAT6A, MRPS6, TOR2A, TYW1B, SARNP, ZNF395, SLC25A45, SELENON, E2F3, UBE2J1, ARHGEF16, ZDHHC14, CGN, CLU, STARD9, KCNIP3, LARP1, FDPS, KLF2, VWA7, FEM1A, EMD, MFNG, SFN, AGAP3, HINFP, ACVR1, DGCR8, TSPAN1, TSHZ1, ST20-MTHFS, SNED1, RELL1, RRAS, MAMSTR, PACSIN3, MECOM, MARCHF5, TOR1AIP1, SPATA6, CAMK2N1, SZT2, UBQLN4, GNA11, FAT4, TBPL1, LRRC1, CHTOP, POU3F3, NPHP4, ST3GAL1, FAM131C, ETV6, KLF9, ZNF276, MPL, RASSF4, HM13, PDS5B, TTC38, CHMP4B, RAB30, CIAO1, ANK3, FBXO27, KHK, PARP3, DAB2, SYP, HDAC6, TRABD, WDR82, MTURN, SLCO4C1, ATF2, GALNT18, RIDA, ZBTB2, FDXR, AUTS2, KCNQ1, TVP23C-CDRT4, TANC1, NNT, LIPA, PPP2R3A, TRIOBP, SERF2, WASF2, SMARCA2, ARL6IP5, PPP2R1B, PXN, NCS1, TMEM218, SLC47A2, ZNRF2, SIK2, SCYL3, PYCR3, ESRP2, DIPK2A, OCLN, CITED4, KMT5A, ITPRID2, HTRA2, CAMSAP3, BSDC1, CCNI, SP4, EPB41L4A, ARNT, CNOT12, ZNF846, GNG5, IRF7, DAG1, CERT1, MGAT4B, STPG4, MT1X, KBTBD2, VAMP1, CAMLG, CHD9, C1orf174, CARD19, DAB2IP, CTSH, LIMS2, CLDN4, SH3GLB1, PRXL2A, PLXND1, DEDD, SPEN, ZFYVE28, ZNF697, SOWAHB, SEMA4B, ZCCHC24, MAPK11, MAL, ACD, PNP, TBCCD1, CMTM4, PAWR, MGLL, ZNF467, AP2M1, ARHGAP8, CHPF, STIP1, CLEC14A, DENND4A, SPRY4, MARCHF3, ATP1A1, PLPP3, SLC44A1, CDV3, HOMEZ, PLEKHA7, TIPARP, ANKRD28, USP42, VPS13D, DBI, LNX1, PLPP1, CRK, METTL13, POU5F1, FNIP2, CXCL14, SYVN1, TINF2, FOXO1, MYBBP1A, RPH3AL, IRF2BP2, KYAT1, FOS, C19orf38, SYN3, ZNFX1, SERTAD2, IFT20, SPAG9, SLC37A4, VAC14, RBMXL1, MOSPD3, MNT, STK24, ING3, LY6G5C, SHH, RECQL5, RBX1, KLF13, TGFBR2, ZMYND8, RAI1, CSNK1A1, GSG1, IRF2BPL, PEX13, TUBB, EFCAB11, PRCC, ANKRD39, SLC44A4, KLF4, DHRSX, ARID4B, RNF150, EPB41L3, HNF1A, ASF1B, ELMO3, RAB36, SLC1A1, PPM1H, HSDL2, SEPTIN9, HDAC4, TCP1, BHLHE40, GALNT9, RAB11FIP3, NF2, KPNB1, SPRED2, EPB41L1, NAPA, ZNF706, TRAPPC9, SH3TC1, NHLRC3, BUB3, SCOC, CLMN, CDC42EP4, TOMM40L, CD34, EMX2, EP300, NT5DC1, CEP170B, SYNE2, BARD1, ASXL2, STRBP, DCPH1, CHCHD10, PIAS3, EDEM1, ATG3, TRAF4, H3-3B, TK2, PIK3R3, NOTCH1, ARG2, PSAP, SKIL, TMEM184A, ADGRG1, DIABLO, PLA2G15, SLC26A1, UGT2B7, NAV2, MTARC1, TEX44, PTTG1IP, CRYAB, SETD3, ZNF672, EHBP1L1, MAP3K11, IL6ST, EMC2, PRKAG2, EDEM3, IER2, HOXC6, SLC39A13, USP5, H1-10, ZFAND4, OSMR, WDR19, RIMOC1, NEDD4L, CARHSP1, DUSP1, RASSF1, TFE3, STAT2, PNRC2, HLA-E, AHI1, SLC25A29, DNAJC11, MTHFD1L, RGL2, IQCJ-SCHIP1, KLF7, FBRS, MAP3K3, FEM1C, ARHGEF3, CNOT9, UAP1, CNOT3, GUK1, NBPF1, NAA38, TCTN3, JAK2, MPPED2, ZSWIM6, CCT6A, RRM2, NOTCH4, USP34, PLEKHJ1, UBR5, TBC1D8, ESPN, CDK2, PNKP, STIM1, RNF103-CHMP3, TMEM72, MAP3K8, ROCK1, APOLD1, CHST3, LDLR, KHDRBS1, KMT2A, CACYBP, SLCO4A1, OSBP, THAP9, HSPG2, SFXN5, DDIT4, ZNF763, GNG7, TRIM47, GPAT3, RPS13, METAP1, IFT88, GNLY, CGNL1, HES1, TOM1L1, PKNOX1, SEC14L5, DCBLD1, B4GALNT4, MPRIP, CA12, INTS6L, ZC3H7A, THEM6, STOM, ST14, COQ8B, SEH1L, SMTN, ITGB1, CBLB, GMDS, SF3B5, THAP8, MYC, ACACA, ZNF442, VPS37B, PAX8, NTAQ1, DENND2D, FLNA, SEPTIN10, DHTKD1, ANKRD11, GPR157, GPBP1, E4F1, KLF10, ARHGEF10L, GAS2L1, TMEM160, IBA57, TMEM11, SALL1, AP3D1, PTH1R, TMEM256, MYH9, ZNF497, SWSAP1, CTTNBP2NL, PANK1, GRHPR, BCL7B, WRNIP1, SLC38A9, COMT, TMEM87B, KMT2E, C11orf91, UBALD2, NCAPH2, EIF4G3, SHISA3, GSK3B, FAM193A, FAR1, ACP6, AAK1, ZFAND2B, SARDH, ANP32B, WWTR1, RSBN1, MEPCE, FBXL14, HS3ST3B1, TENT5B, IP6K2, UBE4B, WAC, POFUT3, HBP1, KLF15, MTCL2, PLXNB1, FZD4, SIAH2, NCKAP1, PDP2, CHCHD7, CADPS2, TBC1D14, STARD10, SDR42E2, SEC63, VCP, PIP4P1, MYO7A, SUCO, CNTD1, MEF2D, TMBIM1, SLC25A25, SKAP2, NRG1, ITGA1, TUBA1C, SOX6, USP35, PGAP3, HOXA10, TCF3, WFS1, ID3, EPHB4, LTAP1, MAF1, SARAF, YWHAH, MYO1C, JOSD1, DMTN, PIP5K1C, PPFIBP1, LRRC30, SLC25A10, NUAK2, FAM90A26, PPP1R3F, DMRTA1, TBC1D23, PAX2, GNRH2, ZFP36, HOOK1, SELENOI, EOLA2, ID1, ATP1B1, OPA3, PARS2, SPINT2, FURIN, ADAMTSL4, TBC1D16, PELI1, MMRN2, NAIF1, GCHFR, PARVB, TMEM63A, WLS, ITPR2, HYAL2, PPFIA3, FOXQ1

Column: 41467_2022_34255_MOESM7_ESM.xlsx-FIB-gene
Caption: based on unsupervised clustering and gene activities of lineage markers (Fig. 2b–d, Supplementary Data **4**)  Supplementary Data 4
Genes (1563): CTSL, FAM90A26, TTF2, PFKL, POU2AF3, HOXA10, DENND3, TPP2, MARCHF3, KHSRP, TTBK2, TOMM40L, ARHGAP24, CD81, DMTN, TSC22D3, PRRG4, TMEM37, SLC39A4, SMARCA2, ZYX, MYOF, TANC1, PRKCD, SETBP1, LAD1, CORO7-PAM16, AHI1, SLC25A23, TTBK1, ST20-MTHFS, CAND1, SLC25A11, SLC2A8, HOXD11, MEPCE, SNRPA, TNNI1, SORBS3, FNDC3B, OGDHL, RASSF4, TRIM29, PLEKHA1, DNM2, SCNN1A, B3GNT2, GCNT2, PPP2R3A, TREX1, SYP, RBPMS, FBXO24, SVIP, ARHGEF12, NFAT5, INTS4, OST4, MRPS23, UBALD2, MRGPRF, CDS2, NABP2, NFIC, SP4, MTMR10, STARD8, HLF, TPCN2, VAC14, POU3F3, PUM1, DPYSL2, WDR81, PNP, TBCB, SFN, MPL, SETD9, KAZN, ATP1A1, GPD1, SRRM1, HIVEP2, PTMS, PIEZO1, LRBA, IRF2BPL, WWC1, DNAJB2, CLDND1, NAA40, SPRY2, PHF20, CARD10, THRB, UBL3, HSPA8, CNOT12, KAT6A, DDX50, STK11, PAQR7, MACROD2, CNOT8, PKHD1, SZRD1, KPNB1, GRHPR, RBP5, ARL4A, STARD9, PLEKHA3, FAM76A, CD2BP2, BRMS1L, CHD3, ESRP2, EMD, DLGAP4, ETNK2, TMEM135, JAK2, SLIT2, NMT2, ACBD4, IMPA2, NUP214, GRK4, IL6ST, GSDMA, VMP1, TRIM28, MXI1, MYO6, TCP1, DYRK2, C9orf50, GNGT2, HSPA5, BAG6, ACP6, MKLN1, TM7SF3, RNF122, PHF1, HEBP1, EHBP1L1, AGPAT3, PLXND1, EML3, RUSF1, PPP1R3D, TRIB2, H3-3B, TRPS1, TTC7B, SLC6A6, HM13, COL14A1, SPNS2, ARIH1, SLC43A2, ATP8A1, FEM1A, SRRM3, ATG2A, NIBAN2, GPR137, SNX29, SHH, TMEM95, MIA2, GUCD1, FHIP1A, KL, SARDH, PXDC1, EIF6, FEM1B, PRKCI, LLGL2, ST3GAL1, ZNF584, INSR, DEPTOR, AK4, WBP1L, PLA2G15, PCK1, CLIC4, RPS6KA1, PFKFB2, GATAD2A, PTPN3, FRAT2, S100A2, RHOBTB3, FAM222A, MIOX, SHMT1, ZNF384, AAK1, CCDC71L, SLC16A9, LCN12, ANP32E, PTPA, PRR15L, SMDT1, CMBL, ZNF558, CD63, GAS2L1, MSRB1, H4C16, SHISA3, SLAIN2, SLC16A5, HIPK2, BNIP3L, FBXL12, CREB1, DRC8, FOXO3, BCL3, HSPG2, HES7, NRG1, HNRNPLL, COX11, HSPA13, PRKAB1, ABLIM2, FAM53B, TMEM263, STIP1, AGAP3, DOCK1, KIAA1671, PDZK1IP1, B3GALNT2, DGAT1, NBEAL1, SHANK2, DNAJC22, PMVK, TBC1D23, ABHD2, UBE2N, TMEM213, EIF4G3, PTER, PRKCZ, FUBP1, GNB2, PLLP, PRICKLE4, FHOD3, NCOR2, MMP24, RRAS, TMEM87B, ESRP1, SIPA1L1, RIC1, FCHSD2, PLEKHG3, LCA5, TEX13C, ELMO3, TNS2, NAA15, SLC19A1, TJP2, ERBB2, JUND, KIFC3, SMARCD3, FGFR1OP2, NPTN, EMX2, VEGFA, GPT2, HACL2, KLHL22, SKIL, TBX2, DAB2IP, PTPRJ, CDKN2D, POU5F1, SQSTM1, DDX3X, WWTR1, LMBR1L, FDPS, SAR1A, FZD7, STAT2, CROCC, GRB7, ZNF512B, TMEM253, LARP4, SIX5, SMTN, TET3, ITGB6, B4GALT1, OVOL1, ZNF575, TGFBR1, TBL2, MYC, FMNL2, KHK, FGFR1, KCNK5, CYS1, USP43, SPRED1, SPRED2, MT1E, DNAJB5, FXR2, PI4KA, AP2M1, NCS1, MRPS18B, TMEM160, STX7, ELF3, TIGD2, STK40, CA2, COBL, PARP6, HGD, ZNF697, TOR1AIP1, ZNFX1, NFATC2IP, PPARGC1A, GPT, PAPLN, TEF, PKNOX1, PDE4C, GAB2, RAB4B, FBXO46, FARP1, BMPR1A, SLC39A13, ASF1B, FBXO5, LTBP4, ATOSB, EIF2S2, TGFBR3, NFATC1, PROM2, NOTCH1, PTGES2, RAD51B, NAGS, ANPEP, CCDC61, TFRC, CGN, LAMB1, SEMA4A, SLC25A10, BRPF1, YME1L1, CLN8, DFFB, ATF6B, DUSP1, PARD6B, NT5C3A, SIRT5, CHMP2A, FAF2, DUSP8, AP4M1, PALM2AKAP2, TMCO4, RIPK4, NCBP1, PHLDA1, TRAF3IP2, CASP9, PYCR3, HNRNPD, MARK3, LETM1, TFCP2L1, RIN2, MAN2C1, NUAK2, MFHAS1, SHCBP1, PRSS8, TMEM184A, TUBB, WBP4, ELL2, ROCK2, CD248, KCNJ3, MOSPD3, SLC3A1, DZIP1L, RASGRP2, PWWP2B, NPM1, CACNA1H, TMEM102, KIF1B, CDKL1, GNRH2, PHLDB1, CCR10, DACT3, HNRNPR, RBM47, KBTBD8, ING1, MAL, FBXO31, CHST3, TJP1, NQO2, TMPRSS2, GDF7, NCAPH2, ARHGAP35, DKKL1, MAML1, IGFBP4, MGAT2, SLC2A9, FAM110C, ACTG1, RASD1, LMTK3, TLE2, ZSWIM6, VWA7, TPI1, SPART, RAB28, TAF15, CCDC146, SPNS3, CUX1, DPH1, SRRT, EAF2, RIC8A, STAT6, PI4K2A, PPM1H, CRY2, UBE2Q1, WDR19, VIM, HES4, IRS2, UNC5CL, TMEM86A, ZCCHC24, CSNK1E, RAB30, CAMSAP3, LMX1B, SAMD11, PTPRF, SLC38A2, DNAJB1, MPPED2, BCL2, ADRA1B, SEPTIN11, TMEM200B, IRF2BP2, HRAS, PHF23, SKIDA1, RXRA, MYO18A, PRDX6, MAMSTR, PANK1, CCDC183, IFNGR2, CCDC85C, PLEKHA6, NAMPT, FOXC1, LAPTM4A, MAN1C1, ZNF25, PPP1R15B, CDS1, TTYH3, EXTL1, BIN1, AP4B1, ZFP36L1, ZBTB20, MCL1, HSP90AA1, B9D2, TARBP2, CPLX1, MTHFR, LTAP1, CNOT11, PANK2, TMEM51, GNAS, LNX1, ESYT2, ZNF33B, P4HB, EIF4G1, GPR108, TNFRSF21, GAS1, TP53I13, TMTC2, THBS1, SLC9A3, QKI, ZNRF3, ERF, PLEC, TCF3, NACA, GDF15, LRRFIP2, DNAAF5, ATP1B3, IRF7, RNH1, SPEG, DAXX, MT1G, BBC3, KSR1, PDP2, HDAC7, PSMG4, SH2D3A, AP2A2, SF1, FOXN2, RORC, SLC16A13, RD3, KLF13, PPP1R11, TMEM72, MTSS2, INAFM1, PPP1R12C, KLF16, PGCKA1, LMO4, MTARC2, KMT2A, DNPEP, TPCN1, LRP2, LIPA, HIF1A, KAT6B, LRRFIP1, NRARP, MAST4, RUNDC3B, NAA38, SAMD5, MET, MIB2, PTPN4, PEX13, SOCS3, SH3PXD2A, ENKUR, BAZ2A, KRT8, NUP93, FOXJ2, EMX1, STRBP, ALKBH7, CCDC174, KMT2E, EXTL3, MAF1, CEP250, FGD4, GPAT3, KCTD7, BORCS8-MEF2B, LARGE1, TNFRSF1A, NRP1, USP22, HPCAL1, ELK4, HOXD3, SRSF7, AGBL4, OSGIN1, PARP3, WNK1, NTAQ1, HOOK1, EWSR1, CD82, TYW3, TLK1, APLP2, CYFIP2, PER2, FGD2, CRYZL1, CNOT9, PRRT2, FBXO21, FOXK1, RASSF10, RARG, MAP7, ABLIM1, HOXB8, CAMTA1, DGCR8, HPN, ALDH1L1, NUBP2, VDR, TOM1L1, CADM1, ZFYVE16, P2RY6, COL18A1, INPP5K, MYADM, HOXB2, PDE10A, TSPAN1, SNX18, SRCAP, EFNA1, NR4A3, PIK3CA, KDM6A, LDLR, TRHDE, SUV39H2, FLNA, C19orf73, CCNE1, EPAS1, IQGAP2, JOSD1, MRTFA, IL17RB, ACVR1, BTBD19, SLC6A12, TEC, TOLLIP, TAGLN, TRIM8, IL6R, SSH1, PNRC1, PIM1, GOLGA5, SHF, AIF1L, ZBTB44, PBLD, ZHX1-C8orf76, TRIM41, TSSC4, MFSD8, EPHX2, IER5, CSRP2, GUK1, ITPR1, TSPAN9, MLXIP, SPATA24, KCNJ1, WDR82, EBF1, EOLA2, GSE1, ACSL1, H2BC21, RAB1B, KCNK17, CHD2, RELB, PNRC2, CHMP4B, NAPA, KLF7, ZNF704, KCNJ16, ADISSP, TNFRSF12A, EIF2B4, FBXO27, MYO5B, RAB20, FIZ1, HOOK2, SNTA1, TMEM131L, SFT2D3, RALGPS1, UBR2, TEX44, SPATA13, PLA2G12A, ADAM10, DNAJC4, BUB3, PPP2R1B, KANK1, GADD45A, UNK, WHR1, SDC1, PLEKHA7, FKBP5, INAVA, MORF4L2, PDS5A, THAP7, KLHL32, PDLIM2, NR2F1, PLXDC1, PGM1, PFKP, SEMA6A, NOTCH4, MT2A, MUC1, CSRNP1, TYK2, PEAK1, CLMN, ABTB3, TOP1, SPHK2, ZNF423, WEE1, FABP3, PSAP, OCLN, HIP1R, EMSY, RBM14-RBM4, CAMLG, LONRF1, STON2, TMEM218, MORC3, MAP1LC3B, EIF1, HOXD8, NR3C1, ZNF688, TMEM106B, MYO1C, FAM131C, GLYCTK, MEF2D, PSMD3, ARG2, RNF10, TRIQK, PNKP, SARNP, NR1D1, ENSA, DUSP7, ZC3H10, PIH1D1, AASS, NFKBIA, ZGRF1, CCR7, MICALL2, KHNYN, PPP1R3F, RHOBTB1, SOWAHB, SHC1, PTPRG, CNDP2, RAB34, AHCY, GMPR, RSRC2, RPL13A, SDR42E2, MORF4L1, KLF9, P3H4, IFT20, ANKRD10, PICALM, RHOB, HYCC1, ETS1, PALM3, NR4A1, ZNF516, ASAH1, CYB5R3, EGLN2, ARID5A, CLIC1, LMNA, ARSB, CCNL2, SNX24, MAP3K6, ETV1, SPTBN1, UBA7, TAGLN2, HAAO, ACIN1, BCOR, CTIF, JOSD2, CD24, OPA3, YWHAG, LZTS2, SIPA1L3, RREB1, ACTR1B, POR, ADAP1, CCN1, HSPA1A, AOPEP, GARNL3, SSBP4, ESRRA, CRYL1, EOLA1, AKAP13, RAB8A, ZBTB16, TOR2A, CAPNS1, IZUMO4, MICAL3, RPL3, DNAH2, ZNF580, TRAPPC9, FIBP, ADAM17, AP5B1, CDC50A, DBP, ASAP2, NNT, TBC1D10A, SLC47A1, SSC4D, BSG, TBX3, C19orf38, FGFR2, ATPAF2, THY1, SCYL1, KCTD2, PER1, PDHX, STIM1, ULK4, MCF2L, GRID2IP, BAHCC1, CRTC1, CIART, BCL9L, ACADM, BTG2, CCDC186, BMPR2, SECISBP2, XBP1, PPP2R2D, STOM, BTG1, NME1-NME2, ZNF823, HOXA1, SPAG4, LPAR5, KLHDC7A, PTBP1, TPM1, GADD45B, UGT2B7, FAM20C, QRICH1, RAB5A, P4HA2, PITPNC1, RAB11FIP1, RGS12, ST14, FBXL3, TMEM259, PPFIA3, MTCL1, CALR, ZNF446, KMT5C, PELO, PLK3, ZBTB7A, FASTK, DTWD2, PSD4, UPP2, ARHGEF40, NT5DC2, MYO7A, RNF152, HSF1, ATP11A, SLC19A2, ZNRF2, DLGAP1, MAP3K9, FNIP2, NUFIP1, SLC12A2, PRMT1, SLC7A8, ACTN4, CAPN12, POLR1A, AMBP, SGK2, MSI2, TMEM256, CRAMP1, SLC37A4, UBC, MIGA2, KIF21A, PHF13, AFDN, PTPN1, SLC47A2, BRF1, ODAD3, CLDN4, ABHD11, ACADVL, BRD3OS, SEMA5A, COL4A2, PPRC1, BZW1, ATP1B1, KLF2, PAX8, TRAPPC3, FOSB, CFL1, HNF1B, MAPK6, RAP1GAP, CNTD1, SAFB, TEAD1, SNX10, SMPDL3A, HYAL2, FMNL3, EPC1, SRF, SLC2A11, FOS, HNRNPU, TBC1D14, ZNF395, SLC16A3, SEC14L5, SPINT1, LGR4, FRMD3, ERCC1, IFT27, IQCJ-SCHIP1, BCAR3, GNG7, CRIM1, SLC9A5, SULT1C2, C1orf167, GALNT9, IDH2, FOXN3, FAT4, AGO2, VPS52, GADD45G, CELSR1, SELENBP1, ADGRG1, DDX49, F11R, KCTD1, MNT, BCR, CHD4, RPS3A, PLAUR, COQ8B, PPP2R1A, EGFLAM, GGT1, ATP13A3, ZMIZ1, NFKB2, ABI1, NFATC3, RAB3IP, FLYWCH1, CTSB, PRRC2A, HNRNPL, TSPAN17, ZNF703, CTBP1, RPH3AL, PRPF4, GLRX5, LENG8, GALNT14, B4GALNT4, EPB41L5, MYH9, NADK, PPP1CB, TGFA, ADAMTS1, MAFF, SALL1, ASS1, PLK2, TCF7L1, STAT3, LPP, SLC26A1, SOX13, AKT2, TULP1, PPP1CA, PLEKHO2, ITGB1, KIAA1614, BCL7A, PAK4, RALGDS, CBX8, EIF4EBP2, NECTIN2, HIC1, FSTL3, RAB11FIP4, SMIM24, HNRNPA1, PPP1R12A, ZBTB2, CCNL1, BMP4, MACIR, SLC75A1, DCAF1, JAG1, EPOR, IER5L, TSN, DMRTA1, ZFAND5, USP35, EEA1, LTBP3, CDH16, ARHGEF16, CNKSR3, CCDC18, CIC, TSEN54, INTS9, DUS3L, RRM2, HEXIM2, SUSD3, MICOS13, INTS11, SSBP2, AMDHD2, SEPTIN9, KIAA2013, MAP3K8, PAX2, NDRG1, USPL1, SH3TC1, STAT5A, SLC44A4, RERE, INPP5A, C22orf39, BORA, ZC3H4, PDE9A, RYBP, ESPN, RNF5, BICDL1, NSD3, CDK2, SPEN, CYP46A1, PIGP, ACOT11, CMC2, PKDCC, GATA6, FUT6, ATF3, RECQL5, CYP8B1, NHLRC3, KHDC4, BAIAP3, PLEKHA5, CEP152, CIRBP, SAXO4, PPP1R15A, PDGFA, PRKACA, STX3, CLCNKB, SLC35A4, HS1BP3, DGKH, LHX1, EGR1, ANKRD33B, TACC1, ZBED3, RASSF1, AP2S1, FAAP20, SIM1, SLC5A10, MAFK, TRPM3, LDB1, AFF4, PDIK1L, CX3CL1, PSMB9, SERTAD3, TGOLN2, ATP5IF1, DCTN4, PPARA, NFYC, MARCKS, ATP9B, MBNL1, DNMBP, EXT1, GPRC5C, SBDS, SLC45A3, MTCH1, LASP1, AGPAT2, HOXC10, ZC3H3, KCNIP3, COL4A1, NDUFS1, ADAMTSL4, CEBPB, PGAP3, CXCL14, TRIM13, DST, KREMEN1, ATP5MC2, SLC1A1, HIP1, PRXL2A, MAT2A, CALR3, CPEB3, RNF126, SMIM2, DNAJC11, C1QTNF6, RGS3, TUBA1B, FGFR4, BCAT2, ACSF2, ACTN1, DUSP10, SLC25A30, SKI, CARHSP1, ARHGEF28, RND3, EXOC3L1, PDS5B, ERGIC1, TEX35, SEC14L1, CD37, HS3ST1, CCSER1, CCDC107, PCLO, SCRN2, EIF2AK3, RNF38, ARSD, GMDS, DVL1, FREM2, AIMP2, RDH10, FZD5, LRRC1, PROSER3, ZNF827, BRD4, AP2A1, CCDC9, FGF9, PRDM11, PTPN23, CFAP410, TP53RK, ESYT1, SMTNL2, C11orf96, PACSIN2, ATN1, TAX1BP3, CREB3, RAP2A, RTKN, ARID5B, TMEM143, SLC12A7, CDHR2, PATZ1, PRKAG2, RBM4B, RHOQ, STIM2, HIVEP3, NCAPD3, JUN, NOP16, ANKRD18A, CGNL1, SART3, RPLP2, RPS19, DCAF13, MYL11, MYL6B, FOXP2, KLF10, TPD52L2, CTDNEP1, ROCK1, SETD5, FBXO15, RSPH1, SERPINH1, SDC4, PKM, OSBP, WDR18, DDI2, THAP8, ESRRG, PNPLA8, NRBP2, PLGRKT, TCAIM, AHCTF1, GLCE, HNF1A, SPIDR, RPL28, EBAG9, ARRDC4, LONP1, CAPZB, CREBZF, IRX5, HNRNPUL1, PRR14, CA12, KDM3A, COMT, ETV5, ADAMTS9, MATN1, TNS1, DNM1L, ATP6V0D1, CASP3, DEFB1, SRGAP1, MORN1, RAB11FIP3, SPX, USP5, MAP1A, POLR2A, CDK10, FGFR3, SPINT2, TINAGL1, SEC11C, TSEN34, AQP3, PCNX4, RASL11A, AHDC1, RARA, RSAD1, ALDH4A1, FOSL2, AMN1, ANKRD39, PTGER3, ACP1, SELENOK, DNAI4, TTC9C, PRDM16, ATF4, ABCC6, PIGV, GRAMD2A, ACTB, AQP7, YWHAQ, RUVBL2, EGR3, NAP1L1, FHIT, SSBP3, NFATC4, SLC27A1, MAP2K7, CHD9, ACVR1B, S100A11, CASZ1, DOCK6, GLUL, DRAP1, ATP6V0A1, SLC22A5, PLEKHA2, FXYD6-FXYD2, MMP15, AFF1, ZDHHC1, CDC42EP4, LSR, VCPIP1, PGAP6, SCTR, SH2B3, PDZD7, EPS8L2, TSKU, PRMT2IP, MYO19, SORBS1, B2M, PCDH9, PRDX2, IHH, INTS6L, NR4A2, PABPC1, MAP4, MED13L, EPB41L3, ERBB3, CREB3L2, CMIP, TRAF4, HES1, ARHGEF17, CACYBP, ETV6, MPRIP, DNAJC14, UBE2S, CRIP2, ANKRD2, G0S2, GAL3ST1, DSTN, RUNX1, ABL1, CDH2, FOXA3, SNX5, STAG2, RMDN2, C2CD4D, ANAPC15, DAPK3, ARHGEF10, NARF, OSBPL5, VPS26C, TBCD, ZFP36, DLC1, EGFR, CTSH, NDUFAF3, EIF5A, FZR1, ILF3, SLCO4C1, AGAP1, RAB11FIP5, PDLIM7, ITGA6, TCEA3, BAIAP2, ARID1A, CCDC142, HIVEP1, HSPA12A, EVA1A, LIPT2, TOM1, PRR15, MFSD11, HTRA2, SUCO, TMEM120A, PAQR5, RNASEK, KLHL21, CREM, ADIRF, GNL1, ECE1, CDKN1A, SOCS2, ACD, CTCF, RNF216, XPC, TMT1A, NEDD4L, LRATD2, GPX4, ETV2, MZF1, DDAH1, ZSWIM4, TMCC2, ETF1, FAM151B, HOXC6, DSP, TECR, HIPK3, COX19, MAP3K11, LGALS1, ZDHHC14, CDC34, EPB41L1, COPB2, GPBP1, NFE2L2, DMGDH, C1orf174, KIF12, AURKAIP1, ARHGAP8, CYP1B1, TUFT1, RBFOX2, PER3, SLC16A12, MIOS, CHD7, TRABD2B, SERF2, U2AF1L4, GPCPD1, WSB1, RAB3A, NFKBIB, EFNB1, KDM6B, VPS37B, RRAGD, HJV, PHRF1, LRCH1, TP53I3, NBN, WDR91, ZFYVE21, MNMIP1, SMURF1, ZBTB14, HMGN2, ARHGAP26, STX10, SGMS2, SERTAD2
